Paper: PMC10353998 (part 6 of 25)
Gene lists read by software from the paper's tables and supplementary files (Rummagene). Names were converted to human gene symbols, whatever the organism studied; row order is not kept.

Column: 41467_2023_39965_MOESM7_ESM.xlsx-WTvsP633Lcyt_RI-_These_data_are_generated_using_rMATS_turbo_31_package_v4_1_1_with_default_statistics_and_column_naming_
Caption: to RBM20-WT iPSC-CMs, we employed rMATS33. We observed fewer differential splicing events in P633L-nuc (23**4**)  Supplementary Data 4
Genes (2312): PIAS3, UBL5, CSF3R, MACF1, SIDT2, MICAL1, CARD19, POLG, CARNS1, C19orf33, GALK1, MAP3K6, RPS15, COPS3, LAMB1, DHX38, PRMT2, IBTK, SCYL1, RBM3, PIGQ, PARP9, RCHY1, TIMM17B, MSL3, TDRP, KMT2D, PLD2, COL4A1, BTBD19, NELFCD, PIGA, CTSF, ARHGEF1, SUN2, SLC35A5, DAPK1, MFN1, INTS6L, MARK2, UBE2D3, TCEA2, ZNF266, ANKZF1, CNST, CHCHD7, HPS4, PRPF31, GET1, DDX24, CALCOCO1, YBX2, BBS1, MYBBP1A, MKS1, DENND4B, IGF2R, EIF3F, TBK1, RAD50, CDIN1, RAD54L2, HAUS7, GLA, RPLP0, CNNM3, IMP4, TATDN1, ACO2, DDX55, TUBGCP4, ATRX, RBBP7, RAB37, CEP164, KLK5, CCNK, CRTC2, PRR11, INTS11, PRR19, ILF2, MVD, ISCU, CDIPT, MPHOSPH8, RPL28, E2F4, NMRAL1, WDR24, IDH3A, ADCY6, SF1, LCOR, DDX19A, ZWINT, ZBTB21, PFKM, QRICH1, KIZ, PPIL2, PWWP3A, P3H1, TAF1C, FZD6, ABHD16A, HDAC6, TMEM94, CPT1C, ATG13, RBM39, APBA3, HDAC7, NNT, ACTR1B, TBC1D20, WHRN, VILL, YIF1B, PCSK4, AMDHD2, FN1, CAST, VAMP1, MRPS24, PIK3C2B, MITD1, CTPS1, KLF4, ADHFE1, SLC5A6, FANCA, TSPAN31, TNS1, SHBG, GLS2, RPS17, CETN2, CRIP2, CREBRF, ARHGAP45, BAZ2A, RBM25, IRF3, PER1, PFKL, CERS4, RPS27L, CDC42SE1, IDI1, PLAT, MGAT4B, MYO18A, SPAG5, CLCN2, TMTC4, PCK2, ATAD3B, AIFM1, OSBPL2, G3BP1, NFKBIA, WHR1, GSTZ1, ADAM9, NUP88, MAP3K1, GMPR2, HDAC1, ITGB1BP1, MTO1, SHMT2, MATR3, PLEKHH2, SLC25A37, EIF4A2, COQ8B, NDRG2, RPS26, FANK1, PAQR6, PRR14, CDK20, HYOU1, AKR1C2, C1orf35, RGP1, RASSF7, DDX1, BUD23, H3-3B, PIGT, PODXL, AQP10, HMBS, BCS1L, SHFL, RSRC2, INF2, ZNF181, HSPA8, RASL10A, TFAP4, NADSYN1, DDX3X, HNRNPU, POLR2I, LRRC51, IRF7, MLF2, TNS2, MOK, MCRIP1, TLE2, UBQLN1, FAF2, PHIP, OXSM, MTF2, MDK, MAP7D1, FAM76B, F11R, FKBP2, YIPF3, METTL22, RPS6KB1, IL1B, SLC29A1, SPATA20, DUS3L, SYT8, UQCRC1, RTTN, IFFO1, CASKIN2, RAB4B, KCNH2, PSME1, ASL, UCHL1, KPNA2, AP1G1, MAN2B1, E4F1, ADAMTS10, SEC31B, TIMM10B, PDIA2, TMEM33, CAPZB, LIN37, IFT22, NELFE, G3BP2, RANBP1, GREP1, ITGA5, U2AF1L4, DKC1, PKN1, FAM219B, B4GALT3, MARK3, LUC7L, GDAP1, UVSSA, CFAP20, CCDC180, CPLANE1, RPS16, JMJD8, USP16, GRSF1, PPP2CB, EFHC1, HDGF, FBL, NR2C1, GNPTG, TRIM33, NR1H3, PSMA4, ATG16L2, NUDT6, PDPR, ZNF76, PELP1, KDM6A, TANC1, ECSIT, EME2, TRABD, DNM1, HNRNPH1, RNPC3, NSMAF, PI4KA, BRAF, TTC5, PLPP5, CCDC24, PPP1R35, PIN1, NT5C3B, ARL6IP4, RENBP, SCN1B, TACO1, RUFY1, RAD9A, SIRT6, SCAMP2, POR, GRN, KLHL35, SPRYD3, KDM5D, VMA12, TMUB2, CLPP, RNF126, EED, KRT8, SMARCC2, ZNF577, CHMP2A, FUS, RHPN1, ZYX, G6PC3, ALOX15, RAPGEF3, RPP30, CD74, SPECC1L, PMPCA, ATR, CD46, TROAP, MAT2A, FAN1, XRCC1, PPT1, TMEM191C, TGFB1I1, SLC3A2, THOC5, RSRP1, HAX1, TFPI, ZDHHC12, DLG3, RBM8A, ITSN1, NUP62, TAF1D, POLR3GL, OGFOD2, FANCI, LZTFL1, DPP3, TAMM41, ZCCHC18, CTCF, ABTB1, AXIN1, MEN1, GTPBP3, ANKRD13D, DEDD, PLK2, SSX2IP, GUK1, HSF4, SLC44A2, MAP3K12, MED25, TMEM107, RAB26, SLC52A2, RPL12, SOCS2, RABEPK, REC8, CSRP1, SH3BP2, ANXA6, PCBP4, RNF40, DNAJA3, MAN2C1, KPNB1, INTS3, UAP1L1, ADCY3, FAHD2B, PIGO, ORMDL1, UBXN1, TRPC4, SLC2A11, POLR2G, RPL4, RIOK3, SREBF1, BBS2, OSGEPL1, TEDC2, STARD3, ZNF7, CCS, SLC20A1, ZNHIT6, ZNF385B, SGSM3, TSC2, GTF3C2, TTC12, ILF3, NSG1, B4GALNT3, RND1, ZNF3, GMPPB, TK2, DNMT1, BIRC2, SLC12A4, CARS2, MAPKBP1, MFSD8, ATG3, YBX3, ELOVL1, DOCK6, POP5, CLN3, LEMD2, OPLAH, DNAJB2, ARID1A, CREBZF, ACP2, HNRNPC, CD151, S100A13, COLEC12, NDUFS3, PNP, PICK1, STIL, MSTO1, FGG, CYBA, FADS3, ITGA3, MYH11, NTRK1, CUL9, RABL6, SAFB, LRAT, HSPA9, CCNB2, KIAA1671, HECTD3, SKP2, TNFAIP3, ANXA2, ARID5A, DPP7, DNAH11, PREB, AMD1, USP2, PPFIA4, BTF3, ACAD11, CPT1B, ACADVL, PABPC4, ZNF276, PILRB, SPTAN1, ARHGAP27, PRIM1, CC2D1B, NDUFS2, RNF207, USF2, SLC26A6, SPDYE5, SIRT2, SMYD2, HTT, REPS1, SNRPA1, ITGA2B, BRF1, SETD6, A2M, PPP4C, RGL3, RABGGTB, CEP95, NCKIPSD, ATOSB, SPAG4, TPM4, FXYD1, TCOF1, PNPT1, PNPLA7, DDX46, NBEAL2, CCDC90B, CPSF1, CTU2, RMND5B, PSME2, DGKA, PTK7, FMNL1, SIGMAR1, ATP13A1, NUCB1, CHMP2B, NLRC5, EYA1, DYRK1B, NDUFB9, RSL24D1, IFT43, IFT122, YDJC, PRMT8, NAT9, CNKSR2, FCHSD1, CELF2, SHPRH, HCFC1R1, MSL1, CELSR3, ALG9, TCF7, GATM, DDX56, SH3TC2, PPP1R16A, C8orf33, ZSCAN25, ARHGDIA, DUS4L-BCAP29, ECI2, NRBP2, CNTROB, DCAF15, SGSM2, TRIM2, CCDC78, HTRA2, DNAJC7, CEP104, ELP1, CLUH, SLC22A5, GCA, GBF1, TM7SF2, PARP1, ZNF593, MCF2L2, MRPL52, NUDT22, VCP, SUOX, SRSF1, TIAL1, RNF44, RPL7A, FBXL8, HMGN2, HCN3, NKIRAS2, SELENBP1, SEPTIN4, AKR1B1, DAP3, TMEM98, RPS3, FZR1, ARAP1, HADH, RIPOR1, ARHGAP23, WDR55, SEPTIN5, CYP2W1, UPF1, BSDC1, PRICKLE3, EEPD1, EPC1, DPY19L3, LZTS3, PHPT1, LTC4S, NPHP3, HEXA, ZFP69B, EFNA1, HNRNPM, THADA, EFS, CCDC159, CPNE3, IRF9, CIRBP, PLCD1, GALE, PPP2R2B, RNF123, ELAC2, SLC35B1, CSK, GTF2H2, TUBA1B, MACROH2A2, CAD, RNASEH2A, BCL3, WDR45, ALKBH2, ZNF317, PREX1, CAPN3, COL6A3, MRPL4, NDUFA11, CEP290, SLC47A1, PYCR1, ZNF10, PDLIM4, CD55, COG2, WDR81, PPM1F, CENPX, HMGA1, NGDN, RIPK1, MAPK7, FMO5, PPP2R5D, MLX, ZZZ3, TSLIG3C, STAT6, HSP90B1, ENO2, PHGDH, SERPING1, HACL2, TBCA, JMJD7-PLA2G4B, SELENOS, TAF9B, PLAGL1, MAEA, ACTG1, CRKL, MCRIP2, ARHGEF16, AAMP, DARS2, HNRNPUL1, CLEC16A, FURIN, VPS13D, EOGT, USP5, ARL8A, ABCB6, EPHB6, SPINT2, CYP3A5, SETDB1, TMEM126B, EDC4, STX4, FIBP, HNRNPA2B1, TMEM132A, FTSJ3, TIMELESS, KAT6B, SEMA4B, PPME1, MRPL55, PSMB4, TLN2, GNL3, TINAGL1, ELOB, VPS28, PRMT5, GPS1, ZCRB1, DGAT1, MOG, IDH3B, SMPD4, ADCK5, TGFBI, RACK1, FSAF1, NFKB2, GET4, MOV10, CARD8, SGCE, PCYT2, PTBP1, CCDC88A, NOP56, RHOT2, TTC19, SRRM1, GCDH, ZGPAT, ANKHD1-EIF4EBP3, RNF213, NPC1, RHBDF1, IL32, SLC2A4RG, NPHP4, GBGT1, CHTOP, MUTYH, GPAA1, TRMT1, CENPT, PPM1M, CMTM4, OTUB1, ABHD14B, ALDH3A2, PGAP1, CENATAC, FCGRT, MAGOHB, SPSB3, NCOR2, CAPRIN2, ESYT1, TRIP6, CMYA5, DYNC2H1, RHOC, TFG, PHC1, NEK5, KIFC2, GAPDH, LYPLA2, RPS2, EML2, DISP1, TP53, SPATA7, CHRNB1, MRPL20, SSRP1, MECR, SSB, PLXDC1, FKRP, NPAS2, MYD88, PLEKHJ1, PITPNM1, EXOSC8, SGTA, AKIP1, CYB5D1, CDCA2, SYTL1, NONO, SDK1, ING4, RBM41, ULK3, ASPG, PRKAG2, CEP170, LAMA1, APEX1, STING1, BMI1, DPH7, STAT5B, NOC3L, UQCRQ, COL9A3, SMARCA1, SRSF5, SSC5D, MPP2, GPT, ERCC3, PPP2R1B, SRSF7, PTCH1, ATG4D, PRX, NBPF12, CD9, IPO4, ARRDC1, TOX4, EIF6, MRRF, ELMO2, CCKBR, RASGRP2, COL1A1, INTS6, RELB, RAVER1, CCNJL, MCM3AP, RPS7, MYSM1, CBARP, RAN, LMNA, WDTC1, SAMD4A, SRP54, STARD9, GDPD3, PDZD11, LARS1, KRTCAP2, RAD23A, CCHCR1, HAGHL, NBPF26, SLC2A6, KAT8, TBC1D25, NKTR, RPL14, NECAB3, SERAC1, SIRT7, MICALL2, LSR, ROBO3, NDRG4, TM4SF1, ALDH16A1, POLR2E, ZFC3H1, MARF1, EIF2B5, PLEKHG3, PPIA, CIT, NARF, PQBP1, AMHR2, PTPRZ1, SLC25A45, PABPC1, GLYR1, EPSTI1, AEBP1, PDXDC1, MRPL23, TAFAZZIN, SLC2A1, FBXL6, GSTP1, ABHD11, RRP8, FTH1, MZF1, BMAL1, NABP1, ATP1A3, VARS2, SLC7A6, VPS26C, ABCD4, DDX11, ADM, CFB, RBM45, NRP2, OLFML3, ADAMTS1, CDC37, BTBD3, TMEM106A, SGK1, DPP4, CTNNB1, LMLN, UBE2T, DNAH10, STX16, SLAIN2, CERS2, P4HTM, SNX16, DNAJC2, MAU2, RPS23, NAA25, SULF2, EFTUD2, KHDC4, ZNG1A, TSPYL2, ATP5MC1, NFATC4, BICD2, CDK5RAP3, ZBED11, OGT, CTSH, NABP2, SCRIB, ZBTB17, NT5C2, KTN1, NSUN5, PLPPR3, TSPAN4, ACHE, MMS22L, JAG1, UNC45A, BTN3A1, LIME1, INO80E, RPS27A, DDX5, MAP2K7, CDC23, EGLN2, RHBDF2, SETMAR, RPS20, CARS1, PDE4DIP, VDAC2, TRIM16, DCAF13, ASCC2, FGFR1, OSBPL7, MMP11, ETV1, CHKB, WDR6, MAT2B, GSDMD, PPP1R12C, CPSF7, CACNB3, DNAJB1, GPATCH4, PAN2, MIF4GD, TNS3, DLG4, PTPN6, TMEM41B, PTTG1, FIG4, TBCE, CSNK1D, MYO15A, WDR12, EMD, TNFRSF10B, TMEM214, SSR2, RGS2, ATRIP, RPL8, STRIP1, TRIM41, CSTPP1, USP21, TERF2, AQR, OBSCN, RPGR, USP20, PFAS, ZSWIM7, BAG6, CCDC28B, GGA2, REX1BD, RGL2, CWC15, UBXN4, TAB3, ANAPC5, PLXNB2, IL17RC, ACBD4, TMEM259, ATG16L1, RPL19, IFT172, GCGR, PTPRN, CDK11A, TBC1D10A, PXDN, MFF, NUCLEOLIN, TMSB4X, MMP23B, EXOSC3, MFN2, WDR46, PROSER3, FLNA, MED17, SAMD8, TRAF4, MAD2L2, KCP, CUEDC1, HSPE1, RPL9, COX4I1, CAPN1, SYVN1, KCNMA1, HARS2, RPS9, APBB3, PCNX2, RGS4, CCDC14, ACVR2B, TONSL, STRN4, DDX27, KDM3A, PHF19, IKBKB, DHPS, UHMK1, ZSCAN21, PRICKLE4, EPHA1, MBD6, IFT88, NPIPA1, SRA1, AQP3, BECN1, RPL38, CRACR2B, NEMF, ARL2, ABHD14A-ACY1, EHMT1, ITPRID2, LOC102724159, ERICH1, LSS, SLC33A1, SMIM7, PHF12, CAMK1, ARSJ, SETD4, ARHGEF4, ITSN2, ADGRB2, TMEM147, AMT, WDR73, NBPF14, ARFRP1, USP11, MTX1, SRSF4, PLD3, DET1, HNRNPL, HEXD, RSKR, CHCHD5, DHRS12, DHX8, GGA3, SLC75A1, ATF3, FXR1, HMGN1, RTF2, CCDC82, TRIM22, CTSA, RPS28, FAM241B, GTF3C1, RPL11, HNRNPA3, APAF1, SLC25A11, OAZ1, CCT8, RMP64, PRC1, PTCD3, CDH8, MICU2, TSC1, ACTR10, FLNB, NDUFA10, TSPAN32, COL25A1, ATP13A2, CDCA7, VPS52, ZFYVE19, CLK4, BOC, ACAA1, EXOSC9, ATP6V0B, STRA6, PPIG, CARM1, INPPL1, BRAT1, QTRT1, RPL10A, TNRC6A, SIPA1L1, GNB2, RPL3, GRK2, RPS27, RAB3IP, SF3B1, PIP4P1, SPOCD1, ALDH4A1, PSMC3IP, GLYCTK, HSPG2, SNAP23, MAGED1, KDM5B, EIF4G1, THOC1, GSTK1, MARCHF6, SKIC3, AARS1, NACA, FNDC4, DDX47, ENTREP1, COMMD4, CYP51A1, CSNK1G2, DPM2, EGFL8, MCAM, SLC6A9, CROCC, RAB34, EIF3M, AP1G2, MAP4K2, PDCD6, SDC3, MBNL2, FBF1, SLC7A6OS, CHD8, XAB2, ASAH1, DHRS1, UBE3A, METTL5, ORC2, TRPV1, RPAP1, GPC1, ZC3H18, SYMPK, BEST1, RBM33, FLOT1, PCYT1A, FBXW5, GFAP, ABCA7, MOCS2, HIRIP3, STARD3NL, ATP5PO, STX18, ARSA, PHYHD1, KATNB1, ZDHHC5, GARS1, SMARCE1, ARHGAP32, TSTD1, KIF12, CHMP1A, TMEM80, CLPTM1L, ZNF154, EFCAB7, ZBTB35, RABGGTA, CEP131, XPNPEP1, NPEPPS, NOP53, NECAP2, ATXN2L, IMPACT, STK16, VIM, PNPLA6, LEMD3, TMEM120A, LPCAT4, TUBB6, PSMC1, PHAF1, MST1, NFKBID, PPP2R3B, MKRN1, ILKAP, HGS, RCCD1, MTMR2, EML3, TVP23C, BOLA3, ARPC3, MED23, FARSA, GNB3, P4HA2, SUPT6H, TNFRSF25, NXF1, NEIL2, ZNF232, SEC24C, GBA1, PHKG2, AACS, TNNT2, FDX2, C2CD2L, CNKSR1, SRSF2, KDM3B, DNAJC4, WDR13, CREB3L4, FCSK, MINK1, EPN2, CYP4V2, NEK9, NME3, CIZ1, RPS15A, NR2C2, NUDT5, UBXN11, MUS81, HNRNPLL, CHD6, PSMD13, ZDHHC4, CYB5R2, PHB1, PGGHG, PRODH, BTN3A3, P3H3, TNFAIP2, MOSPD3, PAF1, MPDZ, SCRN2, SNX32, TINF2, SYNM, GSDMB, SRRM2, LRSAM1, GOLGA2, USP34, NDUFAF7, CCNG1, EIF5A, CPNE1, PRKCSH, OCIAD2, DPH1, ANKRD54, RPSA, ANKRD13B, DVL2, MORF4L1, SPG7, ASIC3, ACTR3, MAP3K14, NAA40, RAB15, ARGLU1, MAP3K7, VWA7, RBM6, MRPL28, ADAM33, RREB1, CHI3L1, LIMS2, AKAP8L, DYNLL1, HADHA, INVS, NT5DC2, CIAO1, HAUS5, GGT1, PPP1CA, HERPUD2, MCM9, TMEM175, ANKS3, PDZD7, CCNL2, OTUD5, STOML2, KRT18, OBSL1, C1orf174, DCXR, KDM5C, SLC66A1, DENND4C, COMTD1, EXOC3, TRPM7, ZNF208, NEDD4L, UBR1, HFE, EHMT2, DALRD3, OST4, ESPL1, ZNF446, IFRD2, BAP1, TRPV6, FLAD1, TPCN1, PIK3CA, PPIE, SEMA3B, SORBS3, POLK, TCAIM, EIF1, MFAP4, ITGA7, GARRE1, ILK, KMT5C, ATG4B, B3GALNT1, KLHDC9, TMED9, STMN1, USE1, VPS13B, QARS1, TMEM218, PTGS2, BCKDHA, MPDU1, RPAIN, SSBP4, METTL4, XPOT, ZDHHC13, CRELD1, AASS, PPP2R2A, PSMC4, THUMPD1, MIB2, NOSIP, PBXIP1, HRAS, THOC6, EIF3I, GALT, CTC1, ACP6, PLXNB1, NUDT17, RBMX, PSEN2, GMPPA, PPOX, KIF1A, DHX37, EIF2B4, GPD2, LIMD2, NUP54, VPS16, ZFYVE26, ZNF333, CFAP410, LAMTOR5, COP1, MOB2, SELENOM, ECH1, DYNC1I2, TNK1, COPA, CLTCL1, MANBA, RPS6KB2, ADSL, THOP1, NEU1, RWDD2B, IFT27, PARN, ELMOD3, TTC8, POLR3C, PFDN5, GTPBP2, ITGA10, METTL25B, NUP35, NOP2, PTPN18, DDX41, CYB5R1, CPNE2, JAK1, DCAF11, SZT2, CDK18, TPR, ZFAND1, OS9, ZKSCAN1, PIGS, CCDC125, RPL18A, SART1, CASP2, ZNF655, PSMA2, ZMIZ2, RLIG1, CYB5A, PPP5C, DERL3, CKB, PEAR1, NSMF, NGLY1, SLC33A2, TMEM91, SCARB1, SNX27, MTA1, TTC23, PEX1, YIF1A, PTPRS, SYTL3, PTPN21, METTL23, CELSR1, MKRN2, HYPK, DYNC1H1, CD82, VARS1, ADAM17, SEPTIN1, RUVBL2, ATPAF2, ALPK1, DDX3Y, CLK3, TYMP, CDK13, CCAR2, ARHGAP26, ZNF598, PTP4A3, VPS51, RPL30, LARP1B, HDLBP, SNX17, PSMD8, PSMC5, RMC1, WBP1, TPPP3, MBD1, HNRNPA1, ARHGAP4, HELZ2, EEF1A1, PTGES2, HSF1, RBM5, NCAPH2, CLMN, ARF1, NAPRT, NOP16, DRC12, DPF1, SEPTIN7, DENND5A, MCRS1, THAP7, NARS1, THBS1, PDHB, COQ10A, SAP30BP, ACTB, ANO7, MAGED2, TECR, PLCB2, HDAC10, CDK16, AP3D1, FLII, PHF1, WDR11, MED13L, C1R, AMBRA1, ZNF711, GRINA, UCKL1, KRT17, ALAD, RUSC1, DNAJC11, CACTIN, MAST2, ANKRD28, ZNF653, IMPDH2, L3MBTL1, PKD2, UBA5, COG4, GFUS, RAD52, ATP6AP1, SPAG7, HSPD1, MED8, ACAD10, COPB2, MROH1, CPLX1, ADAR, ANK3, ADAMTSL1, SBF1, USP42, DDB2, CCN1, MIER1, SRP14, LAMB2, TRO, UBXN6, PHB2, PRPF40B, LTA4H, PGAP2, TWF2, AKNA, PSMB10, CDCA3, ADA, DOCK9, TIMM21, RGS12, LRCH4, UBE2Q1, SKIC2, CTSK, NAGK, GINS4, ATXN7L2, PTPRF, BCL2L11, EIF3E, MYL7, GPATCH2L, ZNF226, MRPL2, RRM2, LRRC57, CUTA, HSD17B4, PLK3, CALM3, HOOK2, MAMDC4, DPAGT1, ERLIN2, TMEM205, RALGAPA1, RGS1, ARAP3, SLC10A3, DUS1L, ATAD3A, DSN1, STX10, NPHP1, ACAD8, MFAP2, TMC6, HDAC3, SCNN1D, TAF15, FAM3A, NID2, ABCG1, ALS2CL, KLHL21, PSMD12, BRD2, CATSPERG, PIDD1, AMZ2, STAT3, KLHDC4, SAT2, SSH3, ABCC10, CXXC1, DNHD1, POLM, PLSCR1, HLA-A, UCK1, UNC119, MKNK2, XPO1, AHCY, ULK2, FBXO9, RAB11FIP1, CNPPD1, MYL6, NUDT8, ABCB8, TCF4, EPB41L2, CHTF18, FSTL3, SLX4, TJAP1, RNF220, MLXIP, CNOT3, NEURL4, NUP85, SORD, PRDM5, RELA, DEF8, ENPP2, SALL3, DZIP3, TAF6, LLGL2, PSMC2, STRADA, RPL13A, CTSD, LGI4, NDUFV1, NUDCD1, ABL2, RANGRF, PORCN, TRPT1, PLSCR3, DDR1, ZFAND2B, RPS18, GTPBP4, GGNBP2, DRAP1, RGS11, TTC14, ADARB1, ZSWIM8, PCCB, TTLL3, ACAD9, DPEP1, MAPK10, EFCAB14, LONP1, FNBP1L, PACS2, HAAO, C6orf136, SSR4, TJP2, COPG1, ERBB3, PLOD3, MSH5, PINK1, ZMYM2, TMEM234, INPP5J, P2RX6, COL1A2, TDG, RNPEPL1, OGG1, DECR2, RPLP1, SNRPE, ESYT3, LZTR1, EXOSC10, RPL31, GON4L, NECAP1, ANXA5, TPM1, AK2, SYNE1, EIF3B, SEC14L1, FES, EPS8L1, ITFG2, CAMKK1, KIF5C, CNBP, CAPN2, NEXN, COQ8A, AKT2, OCEL1, DHX57, GIGYF1, RAB24, PMM1, CTSL, TRIM28, GIT1, POLR1C, PABIR3, NPM1, ARFGAP1, STUB1, FAM135A, ATAT1, RPS13, RNF215, ITGB1, TEPSIN, POLD1, NBPF9, CTDNEP1, TMEM191B, ISYNA1, TCIRG1, NCAPD2, HSD11B1L, KIF2A, CDK4, VWCE, SNX15, MAF1, WAC, EIF4G2, TSPAN17, PSMA1, COMMD7, PISD, CAPN10, PNPLA2, EPS8L2, MTG1, MEGF6, B9D1, ABCF3, MTHFD2, FSCN2, TKFC, MYO15B, NEK1, NUP160, DDX17, MYL3, KAZN, DRC4, MYO9B, BRD9, HARS1, STXBP2, DCTN2, DNAJB12, DGCR8, MIIP, STEAP2, DENND6B, YWHAB, RNF214, CREB3, LRP8, KLC2, CCDC183, SASS6, TCF25, GPS2, SFT2D1, CDC40, IZUMO4, FLT4, TRIM66, KDM2B, AUP1, ATP7B, NUP214, TOP3B, SUSD2, TRNAU1AP, CELSR2, PKD1, APTX, SLC2A3, HIP1R, NT5C, TMEM141, LARGE1, QKI, WDR83, RC3H2, CAPG, AAAS, PCDH18, BTN3A2, NOMO1, C21orf58, ZNF383, FBRSL1, LDLRAP1, LRRC41, NME4, ADGRD1, TARDBP, INTS8, BRPF1, PSMD2, DDX39A, FHIP2B, HEY1, REV1, ICAM3, MPPE1, UROD, RRAS, STK40, TUBGCP6, SCARB2, AGER, SLC25A1, NAALAD2, GAK, CBLB, POMZP3, SPEG, NIT2, RIOK1, KLHDC2, BCO2, IFT140, RANBP3, KRABD2, MOGS, HMG20B, ARHGEF18, YARS1, ZNF160, CHD4, KNG1, DPP9, NAA10, HSPB7, KRIT1, TMX2, RNF10, PTBP2, NICN1, RAB7A, FBXL22, LIG3, ERCC2, NSD1, DBN1, USP15, RETREG2, TSEN54, APBB1, LMF2, KCNK7, CFAP119, PSMD4, POMT2, IL11RA, ZCCHC8, FXYD5, TBL3, USP14, TCF3, SMOX, EXOC7, DTX3, SLC35H1, GTF2H4, DERL2, ARHGAP33, DDX51, WDR19, N4BP2L2, GNAS, CLK1, PPFIBP2, LLGL1, WDR97, BIRC5, EIF5, PRKAG1, NF1, PHLDB1, SFI1, PRPF39, ARL16, ANXA4, GABRG2, EPCAM, RINL, RNASEH2B, LAS1L, GBP1, DGCR2, BCKDK, CLU, RELT, IDE, KANK1, BRMS1, OXA1L, C9orf72, WDR48, ARHGAP21, CSNK2A1, CUL7, ARHGEF39, METTL3, C1orf159, TRAPPC4, DNAH1, MAN2A2, PTMA, PLPBP, YJU2B, GRIP2, H2AZ1, SLC25A39, YKT6, CLCN7, DRG2, RPS24, CYTH2, MCM7, PLEKHG5, EIF3G, CCDC9B, BLVRB, ACBD5, SHKBP1, AZIN2, EIF4A1, AP5Z1, SHISA5, TRAPPC11, UGP2, PRP4K, SUN1, NDUFA5, MTHFR, PNKP, PARP10, GUCY1A1, TTC31, ENDOV, APC2, ZFPL1, RGL4, RFNG, MRNIP, MBP, TMEM150A, SLC9A6, MAP2K2, ZC3H11A, ABHD17A, TMEM185A, SLC37A4, TOM1, NMT1, IQCC, SREK1, UBA52, B4GALNT4, SEC14L2, CDCA5, GLG1, NPRL2, RFC5, ADD1, ECM1, RPL10, NLK, RNF167, RRP12, NIP7, KATNBL1, PIH1D1, MRPS18A, CTSC, FAHD2A, JTB, PTDSS2, DCTN1, TUBA1A, WDR90, RALGDS, RPS10, RPS4X, LRP1, ATG9A, GABARAPL1, DVL3, CC2D2A, DMKN, ASPSCR1, TSLIG2, GBP3, CERT1, LYRM9, MTA2, DDX23, PSMD10, HSPH1, PCSK7, ZC3H14, FASTK, SMTN, CACNA2D2, CCDC57, REST, TMEM116, SLC25A3, APEH, ETHE1, SETD5, P2RX4, SMARCB1, SLC38A7, DYNC1LI1, USB1, STAT2, TTC3, HNRNPH3, METTL17, DNASE1, TMEM138, CCDC136, MTHFD1, KIF22, MED12, NDUFS7, C1D, MYL6B, SEPTIN3, DXO, IGHMBP2, MYRF, MLST8, PITRM1, PRKRA, BLTP2, RPS11, SYNE2, ZNF692, GSS, TRAF3IP3, RPL18, PRRC2A, MAP1LC3A, NUBP2, EMG1, KIAA1217, B2M, CEP192, FAM50A, GORASP1, C8orf58, MPV17, PSRC1, BAX, TPM2, CEP350, DGKZ, MRPS22, HPN, RNH1, TRAPPC6B, COQ6, RPL17, ZMYM5, PTPRM, VPS37A, TPP1, GBA2, MTMR11, COL7A1, ARHGEF40, CCDC157, NISCH, DMAP1, COMMD3, ALKBH6, RPL37A, EXOSC2, KRI1, C8G, PML, PPP1R12A, CRYAB, RPP21, MARS1, SLC39A9, ABCA2, COPS5, NOL3, TGOLN2, EIF3D, FXYD7, GSAP, EFEMP2, ERLIN1, WDR74, TMEM161A, SCFD1, UBC, RBCK1, SUGP2, TPP2, CEP120, SNRNP25, CIMAP3, ASXL1, IGSF9, TRPM4, TRIP10, MYH7B, CDK10, ST3GAL1, MAPK8IP3, NDUFB10, PAXX, CORO1A, MMS19, NSMCE1, ARHGAP35, TMEM222, SELENOP, BDH2, SMARCD3, POLE3, PCBP2, MXRA8, SLC27A1, MTUS1, IRAK1, ATP5F1D, ACY1, TEFM, DDIT3, POMT1, PLEKHA1, FTSJ1, NOL8, FDXR, BPTF, SF3A2, RPL13, ZMYM3, CDK2, PRRT2, BHLHE40, SPACA6, EWSR1, MAPK15, NOL11, NCAPG2, STK11, MCOLN1, SUPT7L, NR1H2, CAPN12, LSM7, TASOR2, ANKRD11, GDI2, WWP2, AKT1, GGH, ARF5, DDX39B, KCNAB2, SARM1, HEMK1, CANT1, CD22, DBNL, GTF2F1, NAGPA, L3MBTL2, COL3A1, NFE2L1, HK1, ECHDC2, AKR1C1, BCAM, MTCH1, PNISR, TMEM208, RASSF4, EEF1D, NIT1, FAM133B, LAMP1, WRAP53, NUMA1, SPMIP5, TSEN2, STAR, POGZ, DLG1, EEIG1, TRIM45
